Paper: PMC3025265
Gene lists read by software from the paper's tables and supplementary files (Rummagene). Names were converted to human gene symbols, whatever the organism studied; row order is not kept.

Column: v1.xml-Table_2-Gene
Genes (5): HMMR, HAS1, HYAL1, HAS2, HAS3
